Paper: PMC12705745
Source: Rummagene, which extracts columns of genes from supplementary tables. Genes are given as human symbols even where the study used another organism, and not in the table's order.

Column: 44318_2025_623_MOESM1_ESM.pdf-14-Unnamed_1
Genes (22): MYCL, MYH6, TPM3, CKM, TNNC1, CRYAB, PF4, TUBA4A, MYH7B, S100A8, MYBPC1, MYL4, C1QA, ACTN2, TNNT1, TUBA1B, TNNI1, MYL11, MYH7, MYL2, MYL1, PLXNA1

Column: 44318_2025_623_MOESM1_ESM.pdf-15-Protein
Genes (18): HYDIN, ZNF99, SUN3, STOM, TTN, ALDOA, ENO1, SPP2, PIP, PYGM, ENO3, KRT80, C4BPB, TPM1, C1R, ATP2A2, FLNC, ATP5F1A

Column: 44318_2025_623_MOESM1_ESM.pdf-32-Protein
Genes (16): PALS2, CFHR2, C4B, C8A, C8G, C8B, CFHR1, C6, ACTN1, C3, TSPYL2, CFHR5, C7, GLYATL1, ACTA1, C9

Column: 44318_2025_623_MOESM1_ESM.pdf-50-Protein
Genes (14): FGB, PROS1, POTEJ, C4BPA, APCS, PON1, POMC, GAPDH, ARG1, C1QC, C4A, APOA1, APOC4, CFHR4

Column: 44318_2025_623_MOESM1_ESM.pdf-68-Protein
Genes (10): KNG1, CAMP, AHSG, RPA4, DSG1, TUBB1, XK, CLU, FN1, UBC
